Paper: PMC9128066
Gene lists read by software from the paper's tables and supplementary files (Rummagene). Names were converted to human gene symbols, whatever the organism studied; row order is not kept.

Column: Table_2.xlsx-S2A_B-HOT_Model-Table_S2A_Full_gene-list_of_the_B-HOT_Model_with_corresponding_feature_importance
Caption: Figure 4A . The list of all genes with corresponding importance is provided in **Table S2A**  Click here for additional data file
Genes (751): ABCA1, ABCB1, ABCC2, ABCE1, ABCF1, ACKR1, ACTA2, ACVR1, ACVRL1, ADAM8, ADAMDEC1, ADAMTS1, ADGRL4, ADORA2A, AGER, AGR2, AGR3, AGT, AHR, AICDA, AIM2, AIRE, AKR1C3, ALAS1, ALDH3A2, ALOX15, ALOX5, ANKRD1, ANKRD22, ANXA1, AOAH, APOE, APOL1, APOL2, APOLD1, AQP1, AQP2, AREG, ARG1, ARG2, ARHGDIB, ARRB2, ASB15, ATF3, ATM, ATXN3, AXL, B2M, B3GAT1, BASP1, BATF, BATF3, BAX, BCL2, BCL2A1, BCL2L1, BCL2L11, BCL3, BCL6, BDNF, BIRC3, BLK, BLNK, BMP2, BMP4, BMP6, BMP7, BMPER, BMPR1A, BMPR1B, BRWD1, BST2, BTG2, BTK, BTLA, C1QA, C1QB, C1S, C3, C3AR1, C5, C5AR1, C9, CALHM6, CARD16, CARD8, CASP1, CASP3, CASP4, CASP8, CAV1, CCL13, CCL15, CCL18, CCL19, CCL2, CCL20, CCL21, CCL22, CCL3L1, CCL4, CCL5, CCR1, CCR10, CCR2, CCR3, CCR4, CCR5, CCR6, CCR7, CD14, CD160, CD163, CD19, CD1D, CD2, CD207, CD209, CD22, CD24, CD244, CD247, CD27, CD274, CD276, CD28, CD34, CD38, CD3D, CD3E, CD3G, CD4, CD40, CD40LG, CD44, CD46, CD47, CD48, CD5, CD55, CD58, CD59, CD6, CD68, CD69, CD7, CD70, CD72, CD74, CD79A, CD80, CD81, CD82, CD83, CD84, CD86, CD8A, CD8B, CD96, CDH13, CDH5, CDKN1A, CEACAM3, CETP, CFB, CFH, CFI, CFLAR, CGAS, CH25H, CHCHD10, CHUK, CIITA, CITED4, CLEC4C, CMKLR1, COL13A1, COL1A1, COL3A1, COL4A1, COL4A3, COL4A4, COL4A5, CPA3, CR1, CRHBP, CRIP2, CRP, CSF1, CSF2, CSF2RB, CSF3, CSF3R, CTLA4, CTNNB1, CTSL, CTSS, CTSW, CX3CL1, CX3CR1, CXCL1, CXCL10, CXCL11, CXCL12, CXCL13, CXCL14, CXCL16, CXCL2, CXCL5, CXCL8, CXCL9, CXCR3, CXCR4, CXCR5, CXCR6, DCAF12, DDX50, DEFB1, DENND2B, DNMT1, DNMT3A, DUSP2, EBI3, ECSCR, EDA, EEF1A1, EGFR, EGR1, EHD3, EMP3, ENG, EOMES, EPAS1, EPO, ERG, ERRFI1, EVA1C, EZH2, F3, FABP1, FADD, FAS, FASLG, FCAR, FCER1A, FCER1G, FCGR1A, FCGR2A, FCGR2B, FCGR3A, FCGR3B, FCRL2, FGD2, FGFBP2, FJX1, FKBP1A, FLT3, FN1, FOS, FOSL1, FOXO1, FOXP3, FPR1, FYN, G6PD, GAPDH, GATA3, GBP1, GBP2, GBP4, GBP5, GDF15, GEMIN7, GIMAP5, GNG11, GNLY, GUSB, GZMA, GZMB, GZMH, GZMK, HAVCR1, HAVCR2, HDAC3, HDAC6, HDC, HEG1, HFE, HIF1A, HK2, HLA-A, HLA-B, HLA-C, HLA-DMA, HLA-DMB, HLA-DPA1, HLA-DPB1, HLA-DQA1, HLA-DQB1, HLA-DRA, HLA-DRB1, HLA-DRB3, HLA-E, HLA-F, HLA-G, HMGB1, HNF1A, HPRT1, HSD11B1, HSP90AA1, HSPA12B, HYAL1, HYAL2, ICAM1, ICAM2, ICOS, ICOSLG, IDO1, IER5, IFI27, IFI30, IFI44, IFI6, IFIT1, IFITM1, IFITM2, IFITM3, IFNA1, IFNAR1, IFNAR2, IFNG, IFNGR1, IFNGR2, IGF1, IGF1R, IGF2R, IGFBP1, IGFL1, IKBKB, IKBKG, IKZF1, IKZF2, IL10, IL10RA, IL10RB, IL12A, IL12B, IL12RB1, IL12RB2, IL13, IL15, IL16, IL17A, IL17F, IL17RA, IL17RB, IL17RC, IL18, IL18BP, IL18RAP, IL1A, IL1B, IL1R1, IL1R2, IL1RAP, IL1RN, IL2, IL21, IL21R, IL22, IL23A, IL23R, IL27, IL27RA, IL2RA, IL2RB, IL2RG, IL33, IL33R, IL4, IL4R, IL5, IL6, IL6R, IL6ST, IL7, IL7R, IMPDH1, IMPDH2, INHBC, INPP5D, IRF1, IRF4, IRF6, IRF7, IRF8, IRS1, ISG15, ISG20, ITGA4, ITGAM, ITGAX, ITGB2, ITGB6, JAK1, JAK2, JAK3, JUN, KDR, KIR2DL1, KIR2DL3, KIR2DS1, KIR3DL1, KIR3DL2, KIR3DS1, KIT, KITLG, KLF2, KLF4, KLHL13, KLRB1, KLRC1, KLRD1, KLRF1, KLRG1, KLRK1, KRT19, KRT8, LAG3, LAIR1, LAMP1, LAP3, LAYN, LCK, LCN2, LCP2, LDLR, LEF1, LGALS3, LHX6, LIF, LILRB1, LILRB2, LILRB4, LOX, LRP2, LRRC32, LST1, LTA, LTB, LTBR, LTF, LY96, LYVE1, MAF, MALL, MAP3K1, MAPK11, MAPK12, MAPK13, MAPK14, MAPK3, MAPK8, MARCHF8, MASP1, MASP2, MBP, MCAM, MCM6, MEF2C, MEGF11, MEOX1, MERTK, MET, MICA, MICB, MIF, MME, MMP12, MMP14, MMP9, MMRN2, MPIG6B, MRC1, MS4A1, MS4A2, MS4A4A, MS4A6A, MS4A7, MT2A, MTOR, MUC1, MX1, MX2, MYB, MYBL1, MYC, MYD88, MYL9, MYOM2, NCAM1, NCR1, NFAM1, NFATC1, NFATC2, NFIL3, NFKB1, NFKB2, NFKBIA, NFKBIZ, NKG7, NLRC5, NLRP3, NNMT, NOD1, NOD2, NOS2, NOS3, NOTCH1, NOTCH2, NOX4, NPDC1, NPHS1, NPHS2, NPPA, NPPB, NR4A1, NRDE2, OASL, OAZ1, OSMR, P2RX4, PADI4, PALMD, PAX5, PDCD1, PDCD1LG2, PDGFA, PDGFRB, PDPN, PECAM1, PF4, PHEX, PIK3CD, PIK3CG, PIN1, PLA1A, PLAAT4, PLAT, PLAU, PLAUR, PLK2, PNOC, POLR2A, POU2AF1, PPBP, PPIA, PPM1F, PPP3CA, PRDM1, PRF1, PROX1, PSEN1, PSMB10, PSMB8, PSMB9, PSME1, PSME2, PSTPIP1, PTGER4, PTGS2, PTPN2, PTPN22, PTPN6, PTPN7, PTPRC, PTPRO, PTX3, PVR, RAB40C, RAF1, RAG2, RAMP3, RAPGEF5, RARRES1, RASIP1, RASSF9, REL, RELA, RELB, RGN, RGS5, RHOJ, RHOU, RNF149, ROBO4, RORA, RORC, RPL19, RPS6, RPS6KB1, RTN4, RUNX1, RXRA, S100A12, S100A8, S100A9, S100B, S1PR1, SAMHD1, SCGB1A1, SDC1, SDHA, SELE, SELL, SELP, SELPLG, SEMA7A, SERINC5, SERPINA3, SERPINE1, SERPING1, SERTAD1, SFTPA2, SFTPB, SFTPC, SFTPD, SH2D1A, SH2D1B, SHROOM3, SIGIRR, SIGLEC5, SIRPG, SKI, SLA, SLAMF6, SLAMF7, SLAMF8, SLC11A1, SLC12A3, SLC19A3, SLC22A2, SLC25A15, SLC4A1, SLPI, SMAD2, SMAD3, SMAD4, SMAD5, SMARCA4, SOCS1, SOCS3, SOD2, SOST, SOX7, SP100, SP140, SPIB, SPRY4, SRC, ST8SIA4, STAT1, STAT3, STAT4, STAT5A, STAT5B, STAT6, STK11IP, SYK, TANK, TAP1, TAP2, TAPBP, TBC1D10B, TBK1, TBP, TBX21, TCF7, TCL1A, TEK, TFF3, TFRC, TGFB1, TGFB2, TGFBI, TGFBR1, TGFBR2, TGIF1, THBD, THBS1, THEMIS, TIGIT, TIMP1, TIPARP, TLR2, TLR3, TLR4, TLR5, TLR7, TLR8, TLR9, TM4SF1, TM4SF18, TMEM178A, TNC, TNF, TNFAIP3, TNFAIP6, TNFRSF14, TNFRSF17, TNFRSF18, TNFRSF1A, TNFRSF1B, TNFRSF4, TNFRSF9, TNFSF10, TNFSF14, TNFSF18, TNFSF4, TNFSF8, TNFSF9, TOX2, TP53, TPMT, TPSAB1, TRAF4, TRAF6, TRAT1, TRDN, TREM1, TRIB1, TRIM22, TYK2, UBB, UBD, UMOD, VCAM1, VCAN, VEGFA, VEGFC, VMP1, VSIR, VWF, WARS1, WNT9A, XAF1, XBP1, XCL1, XCL2, ZAP70, ZEB1

Column: Table_2.xlsx-S2C_B-HOT_Model-Table_S2C_Full_gene-list_of_the_B-HOT_Model_with_corresponding_feature_importance
Caption: Figure 4A . The list of all genes with corresponding importance is provided in **Table S2A**  Click here for additional data file
Genes (750): ABCA1, ABCB1, ABCC2, ABCE1, ABCF1, ACKR1, ACTA2, ACVR1, ACVRL1, ADAM8, ADAMDEC1, ADAMTS1, ADGRL4, ADORA2A, AGER, AGR2, AGR3, AGT, AHR, AICDA, AIM2, AIRE, AKR1C3, ALAS1, ALDH3A2, ALOX15, ALOX5, ANKRD1, ANKRD22, ANXA1, AOAH, APOE, APOL1, APOL2, APOLD1, AQP1, AQP2, AREG, ARG1, ARG2, ARHGDIB, ARRB2, ASB15, ATF3, ATM, ATXN3, AXL, B2M, B3GAT1, BASP1, BATF, BATF3, BAX, BCL2, BCL2A1, BCL2L1, BCL2L11, BCL3, BCL6, BDNF, BIRC3, BLK, BLNK, BMP2, BMP4, BMP6, BMP7, BMPER, BMPR1A, BMPR1B, BRWD1, BST2, BTG2, BTK, BTLA, C1QA, C1QB, C1S, C3, C3AR1, C5, C5AR1, C9, CALHM6, CARD16, CARD8, CASP1, CASP3, CASP4, CASP8, CAV1, CCL13, CCL15, CCL18, CCL19, CCL2, CCL20, CCL21, CCL22, CCL3L1, CCL4, CCL5, CCR1, CCR10, CCR2, CCR3, CCR4, CCR5, CCR6, CCR7, CD14, CD160, CD163, CD19, CD1D, CD2, CD207, CD209, CD22, CD24, CD244, CD247, CD27, CD274, CD276, CD28, CD34, CD38, CD3D, CD3E, CD3G, CD4, CD40, CD40LG, CD44, CD46, CD47, CD48, CD5, CD55, CD58, CD59, CD6, CD68, CD69, CD7, CD70, CD72, CD74, CD79A, CD80, CD81, CD82, CD83, CD84, CD86, CD8A, CD8B, CD96, CDH13, CDH5, CDKN1A, CEACAM3, CETP, CFB, CFH, CFI, CFLAR, CGAS, CH25H, CHCHD10, CHUK, CIITA, CITED4, CLEC4C, CMKLR1, COL13A1, COL1A1, COL3A1, COL4A1, COL4A3, COL4A4, COL4A5, CPA3, CR1, CRHBP, CRIP2, CRP, CSF1, CSF2, CSF2RB, CSF3, CSF3R, CTLA4, CTNNB1, CTSL, CTSS, CTSW, CX3CL1, CX3CR1, CXCL1, CXCL10, CXCL11, CXCL12, CXCL13, CXCL14, CXCL16, CXCL2, CXCL5, CXCL8, CXCL9, CXCR3, CXCR4, CXCR5, CXCR6, DCAF12, DDX50, DEFB1, DENND2B, DNMT1, DNMT3A, DUSP2, EBI3, ECSCR, EDA, EEF1A1, EGFR, EGR1, EHD3, EMP3, ENG, EOMES, EPAS1, EPO, ERG, ERRFI1, EVA1C, EZH2, F3, FABP1, FADD, FAS, FASLG, FCAR, FCER1A, FCER1G, FCGR1A, FCGR2A, FCGR2B, FCGR3A, FCGR3B, FCRL2, FGD2, FGFBP2, FJX1, FKBP1A, FLT3, FN1, FOS, FOSL1, FOXO1, FOXP3, FPR1, FYN, G6PD, GAPDH, GATA3, GBP1, GBP2, GBP4, GBP5, GDF15, GEMIN7, GIMAP5, GNG11, GNLY, GUSB, GZMA, GZMB, GZMH, GZMK, HAVCR1, HAVCR2, HDAC3, HDAC6, HDC, HEG1, HFE, HIF1A, HK2, HLA-A, HLA-B, HLA-C, HLA-DMA, HLA-DMB, HLA-DPA1, HLA-DPB1, HLA-DQA1, HLA-DQB1, HLA-DRA, HLA-DRB1, HLA-DRB3, HLA-E, HLA-F, HLA-G, HMGB1, HNF1A, HPRT1, HSD11B1, HSP90AA1, HSPA12B, HYAL1, HYAL2, ICAM1, ICAM2, ICOS, ICOSLG, IDO1, IER5, IFI27, IFI30, IFI44, IFI6, IFIT1, IFITM1, IFITM2, IFITM3, IFNA1, IFNAR1, IFNAR2, IFNG, IFNGR1, IFNGR2, IGF1, IGF1R, IGF2R, IGFBP1, IGFL1, IKBKB, IKBKG, IKZF1, IKZF2, IL10, IL10RA, IL10RB, IL12A, IL12B, IL12RB1, IL12RB2, IL13, IL15, IL16, IL17A, IL17F, IL17RA, IL17RB, IL17RC, IL18, IL18BP, IL18RAP, IL1A, IL1B, IL1R1, IL1R2, IL1RAP, IL1RN, IL2, IL21, IL21R, IL22, IL23A, IL23R, IL27, IL27RA, IL2RA, IL2RB, IL2RG, IL33, IL33R, IL4, IL4R, IL5, IL6, IL6R, IL6ST, IL7, IL7R, IMPDH1, IMPDH2, INHBC, INPP5D, IRF1, IRF4, IRF6, IRF7, IRF8, IRS1, ISG15, ISG20, ITGA4, ITGAM, ITGAX, ITGB2, ITGB6, JAK1, JAK2, JAK3, JUN, KDR, KIR2DL1, KIR2DL3, KIR2DS1, KIR3DL1, KIR3DL2, KIR3DS1, KIT, KITLG, KLF2, KLF4, KLHL13, KLRB1, KLRC1, KLRD1, KLRF1, KLRG1, KLRK1, KRT19, KRT8, LAG3, LAIR1, LAMP1, LAP3, LAYN, LCK, LCN2, LCP2, LDLR, LEF1, LGALS3, LHX6, LIF, LILRB1, LILRB2, LILRB4, LOX, LRP2, LRRC32, LST1, LTA, LTB, LTBR, LTF, LY96, LYVE1, MAF, MALL, MAP3K1, MAPK11, MAPK12, MAPK13, MAPK14, MAPK3, MAPK8, MARCHF8, MASP1, MASP2, MBP, MCAM, MCM6, MEF2C, MEGF11, MEOX1, MERTK, MET, MICA, MICB, MIF, MME, MMP12, MMP14, MMP9, MMRN2, MPIG6B, MRC1, MS4A1, MS4A2, MS4A4A, MS4A6A, MS4A7, MT2A, MTOR, MUC1, MX1, MX2, MYB, MYBL1, MYC, MYD88, MYL9, MYOM2, NCAM1, NCR1, NFAM1, NFATC1, NFATC2, NFIL3, NFKB1, NFKB2, NFKBIA, NFKBIZ, NKG7, NLRC5, NLRP3, NNMT, NOD1, NOD2, NOS2, NOS3, NOTCH1, NOTCH2, NOX4, NPDC1, NPHS1, NPHS2, NPPA, NPPB, NR4A1, NRDE2, OASL, OAZ1, OSMR, P2RX4, PADI4, PALMD, PAX5, PDCD1, PDCD1LG2, PDGFA, PDGFRB, PDPN, PECAM1, PF4, PHEX, PIK3CD, PIK3CG, PIN1, PLA1A, PLAAT4, PLAT, PLAU, PLAUR, PLK2, PNOC, POLR2A, POU2AF1, PPBP, PPIA, PPM1F, PPP3CA, PRDM1, PRF1, PROX1, PSEN1, PSMB10, PSMB8, PSMB9, PSME1, PSME2, PSTPIP1, PTGER4, PTGS2, PTPN2, PTPN22, PTPN6, PTPN7, PTPRC, PTPRO, PTX3, PVR, RAB40C, RAF1, RAG2, RAMP3, RAPGEF5, RARRES1, RASIP1, RASSF9, REL, RELA, RELB, RGN, RGS5, RHOJ, RHOU, RNF149, ROBO4, RORA, RORC, RPL19, RPS6, RPS6KB1, RTN4, RUNX1, RXRA, S100A12, S100A8, S100A9, S100B, S1PR1, SAMHD1, SCGB1A1, SDC1, SDHA, SELE, SELL, SELP, SELPLG, SEMA7A, SERINC5, SERPINA3, SERPINE1, SERPING1, SERTAD1, SFTPA2, SFTPB, SFTPC, SFTPD, SH2D1A, SH2D1B, SHROOM3, SIGIRR, SIGLEC5, SIRPG, SKI, SLA, SLAMF6, SLAMF7, SLAMF8, SLC11A1, SLC12A3, SLC19A3, SLC22A2, SLC25A15, SLC4A1, SLPI, SMAD2, SMAD3, SMAD4, SMAD5, SMARCA4, SOCS1, SOCS3, SOD2, SOST, SOX7, SP100, SP140, SPIB, SPRY4, SRC, ST8SIA4, STAT1, STAT3, STAT4, STAT5A, STAT5B, STAT6, STK11IP, SYK, TANK, TAP1, TAP2, TAPBP, TBC1D10B, TBK1, TBP, TBX21, TCF7, TCL1A, TEK, TFF3, TFRC, TGFB1, TGFB2, TGFBI, TGFBR1, TGFBR2, TGIF1, THBD, THBS1, THEMIS, TIGIT, TIMP1, TIPARP, TLR2, TLR3, TLR4, TLR5, TLR7, TLR8, TLR9, TM4SF1, TM4SF18, TMEM178A, TNC, TNF, TNFAIP3, TNFAIP6, TNFRSF14, TNFRSF17, TNFRSF18, TNFRSF1A, TNFRSF1B, TNFRSF4, TNFRSF9, TNFSF10, TNFSF14, TNFSF18, TNFSF4, TNFSF8, TNFSF9, TOX2, TP53, TPMT, TPSAB1, TRAF4, TRAF6, TRAT1, TRDN, TREM1, TRIB1, TRIM22, TYK2, UBB, UMOD, VCAM1, VCAN, VEGFA, VEGFC, VMP1, VSIR, VWF, WARS1, WNT9A, XAF1, XBP1, XCL1, XCL2, ZAP70, ZEB1
